Paper: PMC12332556
Gene lists read by software from the paper's tables and supplementary files (Rummagene). Names were converted to human gene symbols, whatever the organism studied; row order is not kept.

Column: ao5c03465.nxml-6-genes
Genes (5): SIRT1, MAPK8, SLC2A4, ADAM17, PDX1
